Paper: PMC10806738
Source: Rummagene, which extracts columns of genes from supplementary tables. Genes are given as human symbols even where the study used another organism, and not in the table's order.

Column: mmc2.xlsx-Table_S1-Table_S1_Table_of_significantly_adjusted_p-valued_0_05_up-regulated_genes_log2FC_1_in_MAX-R60Q_transfected_HEK293_cells_relative_to_MAX-WT_transfected_cells
Genes (195): ADISSP AP2S1 APOA1 ARHGDIG ARL2 ARL6IP4 ASPHD1 ATOX1 ATP1A3 ATP4A ATP5F1D ATP5F1E ATP5ME ATP5PO BATF3 BBLN BGLAP C12orf57 C19orf73 C19orf81 C2CD4A CALY CAMK2N2 CARMIL2 CCDC124 CCDC85B CD164L2 CERS1 CFAP65 CHCHD10 CHD4 CITED4 CLDND2 CLEC11A CNFN CNIH2 COPS9 CORO7 CPT1C CRACR2B CRYBG2 CSNK2B CTSD CTU1 CTXN1 CYBA DHRS12 DHRS4L2 DUSP15 DYNLT2B EBP ECH1 EDF1 EGFL7 ETFB F12 FAM110D FAM174C FAM181B FAM89B FBXL15 FXYD5 GADD45GIP1 GAL GALNT9 GARIN5A GGTLC2 GJC2 H2AC20 H2AJ HAGHL HBA1 HBA2 HBQ1 HES4 HES7 HSD17B1 HSPB1 IER2 INAFM1 ISG15 JAKMIP1 JTB JUND KCNK7 KRT10 LAGE3 LDHB LGALS9 LKAAEAR1 LRRC26 LSM7 MATN4 MCRIP2 MESP1 METRN METRNL METTL26 MICOS10 MICOS13 MRPL12 MRPL23 MRPL41 MRPS34 MT2A MZT2A MZT2B NAA10 NDUFA11 NDUFA3 NDUFAF8 NDUFB11 NDUFS6 NDUFS8 NEURL2 NHERF2 NICOL1 NKX2-5 NKX6-2 NPW NRTN NT5C NTNG2 NUDT1 PCSK1N PHLDA2 PLCB2 PLPPR3 POLA2 POLR2I POLR2L POMC PPAN PPDPF PPP1R14B PRAC2 PRPH PRR22 PRTN3 PTH2 RABAC1 RBP7 RCN3 REEP6 RNF208 ROMO1 RPL13 RPL18 RPL18A RPL26 RPL28 RPL35 RPL36 RPL3L RPLP2 RPS15 RPS19 RPS28 S100A2 SDF2L1 SERGEF SH2B2 SLC25A10 SLC39A4 SLC9B1 SPATC1L SPMIP8 SQOR SRM STAP2 STARD10 STXBP2 SULT2B1 TBC1D3F TIMM13 TMEM158 TMEM160 TMEM205 TMEM31 TMEM52 TMEM86B TMOD4 TMSB10 TNNI3 TUBB8B U2AF1L4 UQCC5 UQCR10 UTF1 VKORC1 ZFPM1 ZNF296 ZNF414 ZNF580 ZNHIT2

Column: mmc2.xlsx-Table_S2-Table_S2_Table_of_significantly_adjusted_p-valued_0_05_down-regulated_genes_log2FC_-1_in_MAX-R60Q_transfected_HEK293_cells_relative_to_MAX-WT_transfected_cells
Genes (246): ABCA1 ACAD11 ACER2 ACKR4 ADAM17 ADAMTS20 ADAMTS6 ADGRA2 AFF4 AHNAK2 ALDH1L2 ANKRD12 ARHGAP5 ASAP2 ASH1L ATG9A ATP11B ATP1A1 ATRX ATXN1L B3GNT5 BAZ2B BCLAF1P2 BDP1 BLTP1 BOD1L1 BTAF1 CARD14 CARF CASP8AP2 CCDC186 CCNE2 CCNK CD109 CD302 CDON CEP295 CERKL CERS6 CFAP126 CLUL1 CMTM1 CNOT1 CNTNAP3C CRYBG3 CSNK2A3 CYP1B1 CYP51A1 DCHS1 DHFR DLG5 DNAH10 DNAH6 DOP1A DYNC1LI2 EDA ELF1 EML5 EP300 EPHA3 EPHA5 EPN2 ERBB4 ERCC5 ETS1 EXOC7 FAM13C FAM169A FAT3 FAT4 FBXO11 FGD5 FGD6 FMN1 FOXN2 FOXO3B FPGT-TNNI3K FREM1 FREM2 FSIP2 GCNT4 GHR GOLGA7 GOLGA8H GPR50 GRM2 HBP1 HEATR1 HIPK3 HIVEP1 HLTF HMCN1 HMG20A HOXA6 HSPG2 IGF2BP3 IGSF10 IKZF2 INHBE INPP5D IRS1 ITGA4 ITPR1 ITPR3 JAM3 JMJD1C JMJD7-PLA2G4B KAT6B KCNN3 KIAA1614 KLHL11 KMT2D KRT38 LCA5 LHFPL5 LONRF3 LRIG1 LRP1B LRRIQ1 LTB4R2 MEF2A MICAL3 MKRN2 MPDZ MPHOSPH9 MTCL3 MYLK MYO5B MYO9A N4BP2 NAB1 NCKAP5 NCOA3 NCR3LG1 NDNF NEMF NFAT5 NFATC3 NHS NID2 NOD2 NRIP1 NT5C2 ONECUT1 PABPC4L PAG1 PAN2 PCDHGA11 PCDHGC3 PI15 PIK3C2A PIK3R1 PKD1 PKD2 PLCL1 PLCXD2 PLIN4 PLPPR4 PLXNB3 POLK PROX1 PTGFR PTPN13 PTPRG RAB11FIP1 RAB23 RAB43 RAF1 RALGAPA1 RAPGEF2 RASAL2 RBL2 RECQL REL RNF169 ROR1 RP2 RUBCN SAMD9 SCN8A SEC24C SEMA3D SHANK1 SHPRH SLC18A2 SLC71A1 SMAP1 SMC4 SNX14 SOX5 SPIRE1 SRCAP SRXN1 SS18L1 STAG1 STAT5A SYT16 SYT2 SYTL4 TBC1D14 TBC1D8B TBX20 TCP11L2 TENM1 TEX14 TJP2 TLR1 TMEFF1 TMEM140 TMPPE TNC TOP3B TP53BP1 TRAPPC6B TSSK4 TSTD2 TTN UBE4A USP34 USP37 USP54 UTRN WDR17 WDR48 WNT8B WWC2 XRN1 ZDBF2 ZFYVE16 ZKSCAN8 ZNF140 ZNF23 ZNF337 ZNF384 ZNF460 ZNF518A ZNF536 ZNF608 ZNF700 ZNF770 ZNF780A ZNF805 ZNF852 ZRANB1 ZSCAN23 ZSWIM4
